Paper: PMC7397058
Gene lists read by software from the paper's tables and supplementary files (Rummagene). Names were converted to human gene symbols, whatever the organism studied; row order is not kept.

Column: molecules-25-03243.nxml--Samples_No
Caption: and TPC have been widely used as indicators for evaluating the quality of propolis. **Table 2**  Total phenolic acid (TPC) contents, contents of total flavonoids (TFC) and 1,1-Diphenyl-2-picrylhydrazyl (DPPH) scavenging activity of 49 Chinese propolisS1S2S3S4S5S6S7S8S9S10S11S12S13S14S15S16S17S18S19S20S21S22S23S24S25
Genes (13): PSMD1, RPS13, RPS15, RPS16, RPS17, RPS18, RPS19, RPS20, RPS21, RPS23, RPS24, RPS25, RPS5
